Source: Rummagene, which extracts columns of genes from supplementary tables. Genes are given as human symbols even where the study used another organism, and not in the table's order.

Genes (32): GAB1, MET, MTF2, BECN1, NLK, ELF2, SOD1, HMGA2, SPIN1, HMGN5, TWIST1, AKT1, HK2, IGFBP3, LDHA, BRF2, PDK1, RB1CC1, AQP4, ATF1, MCL1, ANG, PHF10, MAP7, RDX, RSU1, CTNND1, CDK8, ZEB1, ERCC1, FABP4, RAB10
Column: ijo-65-01-05655.nxml-Table_III-Downstream_genes

Paper: PMC11155714
